Paper: PMC10263360
Source: Rummagene, which extracts columns of genes from supplementary tables. Genes are given as human symbols even where the study used another organism, and not in the table's order.

Column: ppat.1011432.s008.xlsx-Sheet1-Unnamed_3
Caption: since the admission to the Emergency Service. The variables collected, which are listed in **S1 Table**  Variables collected for the study.(XLSX)  Click here for additional data file
Genes (7): IL17A TNF CCL2 CXCL10 IL10 IL6 IL13
